Paper: PMC6586902
Source: Rummagene, which extracts columns of genes from supplementary tables. Genes are given as human symbols even where the study used another organism, and not in the table's order.

Column: 41598_2019_Article_45489.nxml--ENTREZ_gene_symbol
Caption: To examine the clinical significance of HSPD**1**  The correlation of gene expression level of HSPs with tumorigenesis and survival of oral cancer patients from TCGA databaseFold change (T/N)HSPD1HSP90AA1HSPA4HSPB1HSPE1HSPH1PSMA7HSP90B1HSPA5DNAJB1HSPB2HSPB6HSPA1A
Genes (13): DNAJB1 HSP90AA1 HSP90B1 HSPA1A HSPA4 HSPA5 HSPB1 HSPB2 HSPB6 HSPD1 HSPE1 HSPH1 PSMA7
